Paper: PMC7764263
Source: Rummagene, which extracts columns of genes from supplementary tables. Genes are given as human symbols even where the study used another organism, and not in the table's order.

Column: microorganisms-08-01965.nxml--Restriction_Factor
Caption: each restriction factor has followed a unique evolutionary path, some common themes have emerged (**Table 1**)  Properties of Retroviral Restriction FactorsRetrovirusesCAT1XPR1CD4CCR5Fv4Rmcf, Rmcf2SERINC5Fv1TRIM5huAPOBEC3GmApobec3SAMHD1MX2ZAPSLFN11BST2/TetherinGBP5MARCH8IFITM3
Genes (12): MARCHF8 SAMHD1 CCR5 MX2 IFITM3 SERINC5 XPR1 GBP5 SLFN11 TRIM5 ZC3HAV1 CD4
